Paper: PMC7455917
Gene lists read by software from the paper's tables and supplementary files (Rummagene). Names were converted to human gene symbols, whatever the organism studied; row order is not kept.

Column: 13148_2020_920_MOESM9_ESM.xlsx-GSE51032_means-Unnamed_0
Caption: in percent points between the highest and lowest methylated individual was similar (Supplementary Table **S7**)  Additional file 9: Supplementary Table S7. EPIC
Genes (9): AIP, CHN1, CIITA, GSTP1, PDCD1LG2, RABEP1, RASSF1, XPA, ZNF668

Column: 13148_2020_920_MOESM5_ESM.docx-0-Gene_Name
Caption: at a ≥ 99% confidence level (i.e., outside the 99% confidence interval; Supplementary Table **S3**)  Additional file 5: Supplementary Table S3. Genes with >99 confidence level difference in methylation ratio between a minority (one third or less) of samples versus the majority
Genes (148): AIP, APC, ARHGEF12, ARID1B, ARID2, ASXL1, ATR, AXIN2, BCL7A, BMP3, BUB1B, CASP8, CDC73, CDK12, CDKN1A, CDKN2A, CDKN2D, CDX2, CHEK1, CHEK2, CHFR, CHN1, CIC, CIITA, CLDN3, CNBP, COX6C, CREB3L1, CTCFL, CTNNB1, DAPK1, DDX53, DICER1, DNMT3A, EIF4A2, ELAC2, EMP3, EPHB6, ERCC2, ERCC3, ERCC5, ERG, ESR1, FANCD2, FANCE, FANCG, FANCI, FANCM, FBXO11, FBXW7, FHL1, FLCN, FOXO1, FOXO4, FUS, GAS7, GATA1, GATA3, GMPS, GPC3, GSTM1, GSTP1, HERPUD1, HIC1, HOXA10, IGFBP3, IKZF1, IL21R, KDM5C, KDM6A, KEAP1, KLF6, KMT2C, LMNA, LRP5, LTBP2, MEN1, MLF1, MLLT11, MNX1, MSH2, MSH6, MTUS2, NDRG1, NF1, NTRK3, OPTN, PALB2, PAX5, PDCD1LG2, PER1, PLAG1, PML, PMS2, PRDM1, PRDM2, PRKAR1A, PRKDC, PRLR, PTCH1, PTGS2, PTPRD, RAB40AL, RABEP1, RAD51C, RAP1GDS1, RASSF1, RASSF5, RBM15, RHOH, RMI2, RNASEL, RPTOR, RRM1, RUNX1, RUNX1T1, RUNX3, SARDH, SDHC, SETD2, SFRP5, SMAD3, SMARCB1, SOCS1, SOCS3, SPECC1, STK11, SUFU, SYK, TCEA1, TENT5C, TET1, TFAP2A, TFG, THBS1, TMEFF2, TP63, TRIM33, TSC1, TSC2, TTL, VHL, WIF1, XPA, YWHAE, ZNF331, ZNF668, ZRSR2

Column: 13148_2020_Article_920.nxml--Gene_name
Caption: capture regions across all 34 samples (see the “Methods” section for details), we identified **2**  Differentially methylated genes. Gene regions with > 20 percent points difference in methylation ratio, between least methylated sample to most methylated sample along with fold change differences are listed. Hyper-methylated target region of those genes are shown in boldGAS7ELAC2GSTM1THBS1CIITARASSF1CHN1MSH2PALB2RUNX3TP63PDCD1LG2AIPGPC3GSTP1XPAAPCCTCFLCASP8ZNF668--RABEP1FOXO4ZRSR2RUNX1T1RHOH
Genes (25): AIP, APC, CASP8, CHN1, CIITA, CTCFL, ELAC2, FOXO4, GAS7, GPC3, GSTM1, GSTP1, MSH2, PALB2, PDCD1LG2, RABEP1, RASSF1, RHOH, RUNX1T1, RUNX3, THBS1, TP63, XPA, ZNF668, ZRSR2

Column: 13148_2020_920_MOESM3_ESM.docx-0-Gene_Name
Caption: gene promoters (the full list of genes and regions is presented as Supplementary Table **S1**)  Additional file 3: Supplementary Table S1. Pan-cancer panel of 283 tumor suppressor genes for which promoters are included in methylation analyses. The panel was generated based on CGPv2/3-panels [1], Roche’s Comprehensive Cancer Design along with manual literature search
Genes (280): AIP, ALDH2, AMER1, APC, AR, ARHGAP26, ARHGEF12, ARID1A, ARID1B, ARID2, ARID4A, ASXL1, ATM, ATR, ATRX, AXIN2, BAP1, BARD1, BCL7A, BLID, BLM, BMP2, BMP3, BMP4, BMP7, BMPR1A, BRCA1, BRCA2, BRIP1, BTG1, BUB1B, CARS1, CASP8, CCDC6, CCNB1IP1, CD2, CDC73, CDH1, CDH11, CDH13, CDK12, CDK2AP2, CDKN1A, CDKN1B, CDKN1C, CDKN2A, CDKN2B, CDKN2C, CDKN2D, CDX2, CEBPA, CHD5, CHD6, CHEK1, CHEK2, CHFR, CHN1, CIC, CIITA, CLDN3, CLDN4, CLTCL1, CNBP, COX6C, CREB3L1, CREBBP, CTCFL, CTNNB1, CYLD, DAPK1, DDB2, DDIT3, DDX53, DICER1, DKK1, DNMT3A, EBF1, EIF4A2, ELAC2, EMP3, EP300, EPHA5, EPHA6, EPHB6, ERCC1, ERCC2, ERCC3, ERCC4, ERCC5, ERG, ESR1, EXT1, EXT2, FANCA, FANCB, FANCC, FANCD2, FANCE, FANCF, FANCG, FANCI, FANCL, FANCM, FAS, FAT1, FBXO11, FBXW7, FH, FHIT, FHL1, FLCN, FOXL2, FOXO1, FOXO3, FOXO4, FUS, GAS7, GATA1, GATA2, GATA3, GATA4, GATA5, GMPS, GPC3, GSTM1, GSTP1, HAND2, HECW1, HERPUD1, HIC1, HNF1A, HOXA10, HOXA11, HOXA9, ID4, IGFBP3, IKZF1, IL21R, KDM5C, KDM6A, KDSR, KEAP1, KL, KLF6, KMT2C, KMT2D, KNL1, LMNA, LRP5, LTBP2, MAL, MC1R, MEN1, MGMT, MLF1, MLH1, MLLT11, MNX1, MRE11, MSH2, MSH6, MTUS2, MUTYH, NBN, NCKIPSD, NDRG1, NF1, NF2, NFKB2, NTRK3, NUMA1, OPTN, PALB2, PAX5, PBRM1, PDCD1LG2, PER1, PGR, PHF6, PLAG1, PML, PMS1, PMS2, PRDM1, PRDM16, PRDM2, PREX2, PRKAR1A, PRKDC, PRLR, PTCH1, PTEN, PTGS2, PTPN6, PTPRD, PYCARD, RAB40AL, RABEP1, RAD51B, RAD51C, RAD51D, RANBP17, RAP1GDS1, RASSF1, RASSF5, RB1, RBBP8, RBM15, RBP1, RHOH, RMI2, RNASEL, RPTOR, RRM1, RUNX1, RUNX1T1, RUNX3, SARDH, SBDS, SDHAF2, SDHB, SDHC, SDHD, SEPTIN9, SETD2, SFPQ, SFRP1, SFRP2, SFRP5, SLC5A8, SLX4, SMAD2, SMAD3, SMAD4, SMARCA4, SMARCB1, SNCG, SOCS1, SOCS3, SPECC1, SPEN, SRGAP3, STK11, SUFU, SYK, TCEA1, TENT5C, TET1, TFAP2A, TFG, TGFBR2, THBS1, THRAP3, TIMP3, TLX3, TMEFF2, TMEM127, TNFAIP3, TOP2A, TP53, TP63, TP73, TRIM33, TSC1, TSC2, TSHR, TTL, TUBB3, VDR, VHL, WIF1, WRN, XPA, XPC, YWHAE, ZBTB16, ZMYM2, ZNF331, ZNF668, ZRSR2

Column: 13148_2020_920_MOESM6_ESM.xlsx-Group_A-Group_A
Caption: genes from group B showed involvement in apoptotic pathways and leukocyte differentiation (Supplementary Table **S4**)  Additional file 6: Supplementary Table S4. groupAB_GE
Genes (79): ARHGAP26, ASXL1, BMP3, BMP4, BMP7, BRCA2, BTG1, CDH1, CDH11, CDKN1A, CDX2, CEBPA, CHD5, CREB3L1, CYLD, DICER1, DKK1, DNMT3A, EBF1, EPHA5, EPHB6, ERCC3, ERG, ESR1, FANCE, FAS, FAT1, FHIT, FOXL2, FOXO1, GAS7, GATA2, GATA3, GATA4, GATA5, GSTP1, HAND2, HIC1, HOXA10, HOXA11, ID4, IGFBP3, IL21R, KL, KMT2C, LMNA, LRP5, MGMT, MNX1, NDRG1, NTRK3, PAX5, PER1, PGR, PMS1, PRDM16, PREX2, PRKAR1A, PTGS2, PTPRD, PYCARD, RANBP17, RNASEL, RUNX1T1, SEPTIN9, SFRP2, SFRP5, SLC5A8, SLX4, SMAD2, SMAD3, SYK, TFAP2A, TLX3, TMEFF2, TP73, VHL, WRN, ZBTB16

Column: 13148_2020_920_MOESM6_ESM.xlsx-Group_B-Group_B
Caption: genes from group B showed involvement in apoptotic pathways and leukocyte differentiation (Supplementary Table **S4**)  Additional file 6: Supplementary Table S4. groupAB_GE
Genes (19): AR, ARHGEF12, CASP8, CCDC6, CD2, CHN1, CLDN4, DDX53, EPHB6, FBXW7, HERPUD1, PRDM2, PTPN6, RASSF5, RHOH, RUNX1, RUNX3, SEPTIN9, SPECC1

Column: 13148_2020_920_MOESM4_ESM.xlsx-sheet1-Supplementary_Table_S2a_-_Reproducibility_test
Caption: we found the mean coefficient of variation to be 7.1% (median 4.4%; Supplementary Table **S2**)  Additional file 4: Supplementary Table S2a. Reproducibility test. Supplementary Table S2b. Reproducibility test restricted to randomised CpGs
Genes (11): AIP, BRCA1, ELAC2, GAS7, MGMT, MLH1, PRDM2, RB1, TMEFF2, TP53, ZRSR2
